Gene lists read by software from the paper's tables and supplementary files (Rummagene). Names were converted to human gene symbols, whatever the organism studied; row order is not kept.

Genes (5): ADCY2, ADCY1, C3, ADCY3, C2
Column: life-15-01398.nxml-Table_1-Sample; life-15-01398.nxml-Table_2-Sample

Paper: PMC12471308
